Paper: PMC7916550
Source: Rummagene, which extracts columns of genes from supplementary tables. Genes are given as human symbols even where the study used another organism, and not in the table's order.

Column: genes-12-00255.nxml--Gene_ID
Caption: overlapping DEGs were found, and only four DEGs were from the liver time contrasts (**Table 2**)  Significantly differentially expressed genes found in multiple within-treatment time contrasts. H = heat-treated group, C = control group, 3 HR = 3 h, 2 WK = 2 weeks, and 4 WK = 4 weeks. Red = upregulated and blue = downregulatedACSBG2NovelABCB1PDK4ATN1DNAJA4DDIT4
Genes (6): ATN1 DDIT4 ACSBG2 PDK4 DNAJA4 ABCB1
